Paper: PMC2720199
Source: Rummagene, which extracts columns of genes from supplementary tables. Genes are given as human symbols even where the study used another organism, and not in the table's order.

Column: 6605142x3.doc-0-Gene
Caption: Click here for additional data file
Genes (14): POMC PLOD1 BIRC2 PROM1 XIAP PROP1 NAIP CD9 PRL POU5F1 GAPDH BRD2 MSI1 THY1
